Paper: PMC8785570 (part 2 of 2)
Source: Rummagene, which extracts columns of genes from supplementary tables. Genes are given as human symbols even where the study used another organism, and not in the table's order.

Column: 12859_2022_4571_MOESM2_ESM.xlsx-Table_S3c-Antigen
Genes (692): AEBP2, AFDN, AFF1, AFF4, AGO1, AGO2, AHR, AHRR, APC, AR, ARID1A, ARID2, ARID3A, ARID4B, ARID5B, ARNT, ASCL1, ASF1A, ASH1L, ASH2L, ASXL1, ATF1, ATF2, ATF3, ATF4, ATOH1, ATRX, ATXN7L3, BACC1, BACH1, BACH2, BANP, BAP1, BARX1, BATF, BATF3, BCL11A, BCL11B, BCL3, BCL6, BCL9, BCLAF1, BCOR, BDP1, BHLHE40, BICRA, BMAL1, BMI1, BPTF, BRAF, BRCA1, BRCA2, BRD1, BRD2, BRD3, BRD4, BRD7, BRD9, BRF1, BRPF3, CASZ1, CBFA2T2, CBFA2T3, CBFB, CBX3, CBX4, CBX5, CBX7, CBX8, CCND2, CCNT2, CD74, CDC73, CDK12, CDK6, CDK7, CDK8, CDK9, CDKN1B, CDX2, CEBPA, CEBPB, CEBPD, CEBPZ, CHAF1A, CHAT, CHD1, CHD2, CHD4, CHD7, CHD8, CIC, CIITA, CLOCK, CNOT3, CPSF3, CREB1, CREB5, CREBBP, CRTC2, CRY1, CSF1R, CSNK2A1, CSTF3, CTBP1, CTBP2, CTCF, CTCFL, CTNNB1, CUL4A, CUX1, CXXC1, DAXX, DCP1A, DCP2, DDIT3, DDX21, DDX5, DMC1, DNMT1, DNMT3A, DNMT3B, DOT1L, DPF2, DTL, DUX4, E2F1, E2F3, E2F4, E2F6, E2F7, E2F8, EBF1, EBF3, EED, EGR1, EHF, EHMT2, ELF1, ELF3, ELK1, ELK3, ELK4, ELL2, EN1, EOMES, EP300, EP400, EPAS1, EPOP, ERCC2, ERCC3, ERCC8, ERF, ERG, ESR1, ESR2, ESRRA, ETS1, ETV1, ETV2, ETV4, ETV5, ETV6, EZH1, EZH2, FGFR1, FIP1L1, FLI1, FOS, FOSL1, FOSL2, FOXA1, FOXA2, FOXF1, FOXH1, FOXK1, FOXM1, FOXN3, FOXO1, FOXP1, FOXP2, FOXP3, FUS, FXR2, GABPA, GATA1, GATA2, GATA3, GATA4, GATA6, GATAD1, GATAD2A, GATAD2B, GFI1, GFI1B, GLI2, GMEB2, GREB1, GRHL1, GRHL2, GRHL3, GTF2B, GTF2F1, GTF2I, GTF3C2, GTF3C5, GUCY1B1, HAND1, HAND2, HAP1, HBZ, HCFC1, HDAC1, HDAC2, HDAC3, HDAC4, HDAC6, HEMK2, HEXIM1, HEY1, HIC1, HIF1A, HIRA, HMGB1, HMGB2, HMGN3, HMGXB3, HNF1A, HNF1B, HNF4A, HNF4G, HNRNPC, HNRNPH1, HNRNPK, HNRNPL, HNRNPLL, HNRNPUL1, HOXA4, HOXA6, HOXA9, HOXB13, HOXB4, HOXB8, HOXC11, HOXC5, HOXC9, HSF1, HSP90B1, ICE1, ICE2, IKZF1, IKZF3, ILF3, ING2, ING5, INO80, INSR, INTS11, INTS12, INTS13, INTS3, IRF1, IRF2, IRF3, IRF4, IRF8, IRF9, ISL1, JARID2, JDP2, JMJD1C, JMJD6, JUN, JUNB, JUND, KAT2A, KAT2B, KAT5, KAT7, KAT8, KDM1A, KDM2A, KDM2B, KDM3A, KDM3B, KDM4A, KDM4C, KDM5A, KDM5B, KDM5C, KDM5D, KDM6A, KDM6B, KLF1, KLF10, KLF11, KLF4, KLF5, KLF6, KMT2A, KMT2B, KMT2C, KMT2D, LARP7, LDB1, LEF1, LEO1, LHX2, LIG4, LIN9, LMNA, LMNB1, LMO1, LMO2, LMTK3, LYL1, MAF, MAFF, MAFG, MAFK, MAML1, MAPK1, MAPK14, MAX, MAZ, MBD2, MBD3, MBD4, MCRS1, MECOM, MECP2, MED1, MED12, MED25, MED26, MEF2A, MEF2B, MEF2C, MEIS1, MEN1, MGA, MITF, MLLT1, MLLT3, MLXIP, MORC2, MPHOSPH8, MTA1, MTA2, MTA3, MTF2, MTOR, MXI1, MYB, MYBL2, MYC, MYCN, MYF5, MYH11, MYOCD, MYOD1, MYOG, NAB2, NANOG, NCAPH2, NCBP1, NCOA1, NCOA2, NCOA3, NCOR1, NCOR2, NELFA, NELFCD, NELFE, NETO2, NEUROD1, NFATC1, NFATC2, NFE2, NFE2L2, NFIC, NFKB1, NFKB2, NFYA, NFYB, NFYC, NIPBL, NKX2-1, NKX2-5, NKX3-1, NME2, NONO, NOTCH1, NPAS2, NPAT, NR1H2, NR1H3, NR1H4, NR2C2, NR2F1, NR2F2, NR3C1, NR4A1, NR5A1, NRF1, NRIP1, OGA, OGT, OLIG2, ONECUT2, ORC1, ORC2, OTX2, PAF1, PALB2, PAX5, PAX6, PAX7, PAX8, PAXIP1, PBX1, PBX3, PBX4, PBXIP1, PCBP1, PCBP2, PCF11, PCGF1, PCGF2, PDX1, PGR, PHC1, PHF19, PHF2, PHF8, PHIP, PHOX2B, PIAS1, PITX3, PLAG1, PML, POU2AF1, POU2F1, POU2F2, POU2F3, POU3F2, POU5F1, PPARG, PPP1R10, PRAME, PRDM1, PRDM10, PRDM11, PRDM14, PRKCQ, PRKDC, PRMT1, PRMT5, PROX1, PRPF4, PSIP1, PSMB5, PTBP1, PTEN, PYGO2, RAD21, RAG1, RAG2, RARA, RB1, RBBP4, RBBP5, RBBP7, RBFOX2, RBL1, RBL2, RBM22, RBM25, RBM39, RBP1, RBPJ, RCOR1, REL, RELA, RELB, REST, RFX2, RFX5, RING1, RNF2, RORC, RREB1, RUNX1, RUNX1T1, RUNX2, RUNX3, RUVBL1, RXRA, RYBP, SAFB, SALL4, SAP30, SATB1, SCML2, SETD1A, SETDB1, SFPQ, SGF29, SIN3A, SIPA1, SIRT1, SIRT6, SIX1, SIX2, SIX4, SIX5, SKI, SKP2, SLBP, SMAD1, SMAD2, SMAD3, SMAD4, SMARCA2, SMARCA4, SMARCB1, SMARCC1, SMARCC2, SMC1A, SMC3, SNAI2, SNAPC1, SNRNP70, SON, SOX10, SOX11, SOX17, SOX2, SOX3, SOX8, SOX9, SP1, SP2, SP4, SPDEF, SPI1, SREBF1, SREBF2, SRF, SRSF1, SRSF3, SRSF4, SS18, SSRP1, STAG1, STAG2, STAT1, STAT2, STAT3, STAT4, STAT5A, STAT5B, SUMO1, SUMO2, SUPT20H, SUPT5H, SUPT6H, SUZ12, TAF1, TAF15, TAF2, TAF3, TAF7, TAL1, TARDBP, TBL1XR1, TBL1Y, TBP, TBX2, TBX21, TBX5, TBXT, TCEA2, TCF12, TCF21, TCF25, TCF3, TCF4, TCF7, TCF7L2, TEAD1, TEAD4, TERF1, TET1, TET2, TFAP2A, TFAP2C, TFAP4, TFDP1, TFEB, THAP1, THAP11, THRA, TLE3, TOP1, TOP2B, TP53, TP53BP1, TP63, TP73, TRIM24, TRIM25, TRIM28, TRPS1, TRRAP, TSC1, TTF2, TUT4, TWIST1, U2AF1, U2AF2, UBP1, UBTF, UPF1, USF1, USF2, USP22, USP7, VDR, VEZF1, WDR5, WIZ, WRNIP1, WWTR1, XBP1, XRCC4, XRCC5, XRN2, YAP1, YBX1, YEATS4, YY1, YY2, ZBTB10, ZBTB16, ZBTB17, ZBTB21, ZBTB33, ZBTB48, ZBTB7A, ZC3H11A, ZC3H4, ZC3H8, ZEB1, ZFP64, ZFX, ZHX2, ZHX3, ZIC2, ZIC5, ZKSCAN1, ZMIZ1, ZMYM3, ZMYND8, ZNF12, ZNF143, ZNF207, ZNF217, ZNF219, ZNF263, ZNF274, ZNF280D, ZNF281, ZNF331, ZNF334, ZNF335, ZNF341, ZNF366, ZNF384, ZNF532, ZNF544, ZNF644, ZNF711, ZNF750, ZNF76, ZNF768, ZNF83, ZNF84, ZNF92, ZSCAN29, ZZZ3

Column: 12859_2022_4571_MOESM2_ESM.xlsx-Table_S3d-Antigen
Genes (688): AEBP2, AFDN, AFF1, AFF4, AGO1, AGO2, AHR, AHRR, ALKBH3, APC, AR, ARID1A, ARID2, ARID3A, ARID4B, ARID5B, ARNT, ASCL1, ASF1A, ASH2L, ASXL1, ATF1, ATF2, ATF3, ATF4, ATOH1, ATRX, ATXN7L3, BACC1, BACH1, BACH2, BANP, BAP1, BARX1, BATF, BATF3, BCL11A, BCL11B, BCL3, BCL6, BCL9, BCLAF1, BCOR, BDP1, BHLHE40, BICRA, BMAL1, BMI1, BPTF, BRAF, BRCA1, BRCA2, BRD1, BRD2, BRD3, BRD4, BRD7, BRD9, BRPF3, CASZ1, CBFA2T2, CBFA2T3, CBFB, CBX2, CBX3, CBX4, CBX5, CBX6, CBX7, CBX8, CCND2, CCNT2, CDC73, CDK12, CDK6, CDK7, CDK8, CDK9, CDKN1B, CDX2, CEBPA, CEBPB, CEBPD, CHAF1A, CHAT, CHD1, CHD2, CHD4, CHD7, CHD8, CIC, CIITA, CLOCK, CNOT3, CPSF3, CREB1, CREB5, CREBBP, CRTC2, CRY1, CSF1R, CSNK2A1, CSTF3, CTBP1, CTBP2, CTCF, CTCFL, CTNNB1, CUL4A, CUX1, CXXC1, DAXX, DCP1A, DCP2, DDIT3, DDX21, DDX5, DMC1, DNMT1, DNMT3A, DNMT3B, DOT1L, DPF2, DTL, DUX4, DYRK1A, E2F1, E2F3, E2F4, E2F6, E2F7, E2F8, EBF1, EBF3, EED, EGR1, EHF, EHMT2, ELF1, ELF3, ELK1, ELK3, ELK4, ELL2, EN1, EOMES, EP300, EP400, EPAS1, EPOP, ERCC2, ERCC3, ERCC6, ERCC8, ERF, ERG, ESR1, ESR2, ESRRA, ETS1, ETV1, ETV2, ETV4, ETV5, ETV6, EZH1, EZH2, FANCD2, FGFR1, FIP1L1, FLI1, FOS, FOSL1, FOSL2, FOXA1, FOXA2, FOXF1, FOXH1, FOXK1, FOXM1, FOXN3, FOXO1, FOXP1, FOXP2, FOXP3, FUS, FXR2, GABPA, GATA1, GATA2, GATA3, GATA4, GATA6, GATAD1, GATAD2A, GATAD2B, GFI1, GFI1B, GLI2, GLYR1, GMEB2, GREB1, GRHL1, GRHL2, GRHL3, GTF2B, GTF2F1, GTF2I, GTF3C2, GTF3C5, HAND1, HAND2, HAP1, HCFC1, HDAC1, HDAC2, HDAC3, HDAC4, HDAC6, HEMK2, HEXIM1, HEY1, HIC1, HIF1A, HINFP, HIRA, HMGB1, HMGB2, HMGN1, HMGN3, HMGXB3, HNF1A, HNF1B, HNF4A, HNF4G, HNRNPC, HNRNPH1, HNRNPK, HNRNPL, HNRNPLL, HNRNPUL1, HOXA4, HOXA6, HOXA9, HOXB13, HOXB8, HOXC5, HOXC9, HSF1, ICE1, IKZF1, IKZF3, ILF3, ING2, ING5, INO80, INSR, INTS11, INTS12, INTS13, INTS3, IRF1, IRF2, IRF3, IRF4, IRF8, ISL1, JARID2, JDP2, JMJD1C, JMJD6, JUN, JUNB, JUND, KAT2A, KAT5, KAT7, KAT8, KDM1A, KDM2A, KDM2B, KDM3A, KDM3B, KDM4A, KDM4C, KDM5A, KDM5B, KDM5C, KDM5D, KDM6A, KDM6B, KLF1, KLF10, KLF11, KLF4, KLF5, KLF6, KMT2A, KMT2B, KMT2C, KMT2D, LARP7, LDB1, LEF1, LEO1, LHX2, LIG4, LIN9, LMNA, LMNB1, LMO1, LMO2, LMTK3, LYL1, MAF, MAF1, MAFF, MAFG, MAFK, MAML1, MAML3, MAPK1, MAPK14, MAX, MAZ, MBD2, MBD3, MBD4, MCM2, MECOM, MECP2, MED1, MED12, MED16, MED25, MED26, MEF2A, MEF2B, MEF2C, MEIS1, MEN1, MGA, MITF, MLLT1, MLLT3, MLXIP, MORC2, MTA1, MTA2, MTA3, MTF2, MTOR, MXI1, MYB, MYBL2, MYC, MYCN, MYF5, MYH11, MYOCD, MYOD1, MYOG, NAB2, NANOG, NCAPH2, NCBP1, NCOA1, NCOA3, NCOR1, NCOR2, NELFA, NELFCD, NELFE, NETO2, NEUROD1, NFATC1, NFATC2, NFE2, NFE2L2, NFIC, NFKB1, NFKB2, NFYA, NFYB, NFYC, NIPBL, NKX2-1, NKX2-5, NKX3-1, NME2, NONO, NOS2, NOTCH1, NPAS2, NPAT, NR1H2, NR1H3, NR1H4, NR2C2, NR2F1, NR2F2, NR3C1, NR4A1, NR5A1, NRF1, NRIP1, OGA, OLIG2, ONECUT2, ORC1, ORC2, OTX2, PAF1, PALB2, PARK7, PARP1, PAX5, PAX6, PAX7, PAX8, PAXIP1, PBX1, PBX3, PBX4, PBXIP1, PCBP1, PCBP2, PCF11, PCGF1, PCGF2, PDX1, PGR, PHC1, PHF19, PHF2, PHF8, PHIP, PHOX2B, PIAS1, PIAS4, PITX3, PLAG1, PML, POU2AF1, POU2F1, POU2F2, POU2F3, POU3F2, POU5F1, PPARG, PPP1R10, PRAME, PRDM1, PRDM10, PRDM11, PRDM14, PRKCQ, PRKDC, PRMT1, PRMT5, PROX1, PRPF4, PSIP1, PSMB5, PTBP1, PTEN, PYGO2, RAD21, RAG1, RAG2, RARA, RB1, RBBP4, RBBP5, RBBP7, RBFOX2, RBL1, RBL2, RBM22, RBM25, RBM39, RBP1, RBPJ, RCOR1, REL, RELA, RELB, REST, RFX2, RFX5, RING1, RNF2, RORC, RREB1, RUNX1, RUNX1T1, RUNX2, RUNX3, RUVBL1, RXRA, RYBP, SAFB, SALL4, SAP30, SATB1, SCML2, SETD1A, SETDB1, SFPQ, SGF29, SIN3A, SIRT1, SIRT6, SIX1, SIX2, SIX4, SIX5, SKI, SKP2, SMAD1, SMAD2, SMAD3, SMAD4, SMARCA2, SMARCA4, SMARCB1, SMARCC1, SMARCC2, SMC1A, SMC3, SNAI2, SOX10, SOX17, SOX2, SOX21, SOX8, SOX9, SP1, SP140, SP2, SP4, SPI1, SREBF1, SREBF2, SRF, SRSF1, SRSF3, SRSF4, SS18, SSRP1, STAG1, STAG2, STAT1, STAT2, STAT3, STAT4, STAT5A, STAT5B, SUMO1, SUMO2, SUPT16H, SUPT20H, SUPT5H, SUPT6H, SUZ12, TAF1, TAF15, TAF2, TAF3, TAF7, TAL1, TARDBP, TASOR, TBL1XR1, TBL1Y, TBP, TBX2, TBX21, TBX5, TBXT, TCEA2, TCF12, TCF21, TCF25, TCF3, TCF4, TCF7, TCF7L2, TDRD3, TEAD1, TEAD4, TERF1, TET2, TET3, TFAM, TFAP2A, TFAP2C, TFAP4, TFDP1, TFEB, THAP1, THAP11, THRA, TLE3, TOP1, TP53, TP53BP1, TP63, TP73, TRIM24, TRIM25, TRIM28, TRMT112, TRPS1, TRRAP, TSC1, TTF2, TUT4, TWIST1, U2AF1, U2AF2, UBE2I, UBP1, UBTF, UPF1, USF1, USF2, USP7, VDR, VEZF1, WDR5, WIZ, WRNIP1, WWTR1, XBP1, XRCC4, XRCC5, XRN2, YAP1, YBX1, YEATS4, YY1, YY2, ZBTB10, ZBTB16, ZBTB17, ZBTB21, ZBTB33, ZBTB48, ZBTB7A, ZC3H4, ZEB1, ZFP64, ZFX, ZHX2, ZHX3, ZIC2, ZIC5, ZKSCAN1, ZMIZ1, ZMYM3, ZMYND11, ZMYND8, ZNF12, ZNF143, ZNF217, ZNF219, ZNF263, ZNF280D, ZNF281, ZNF331, ZNF334, ZNF335, ZNF341, ZNF366, ZNF384, ZNF532, ZNF544, ZNF644, ZNF711, ZNF750, ZNF76, ZNF768, ZNF83, ZNF84, ZNF92, ZSCAN29, ZZZ3

Column: 12859_2022_4571_MOESM2_ESM.xlsx-Table_S3e-Antigen
Genes (755): AEBP2, AFDN, AFF1, AFF4, AGO1, AGO2, AHCTF1, AHR, AHRR, ALKBH3, APC, AR, ARID1A, ARID2, ARID3A, ARID4B, ARID5B, ARNT, ARNT2, ARRB1, ASCL1, ASF1A, ASH1L, ASH2L, ASXL1, ATF1, ATF2, ATF3, ATF4, ATF7IP, ATOH1, ATRX, ATXN7L3, BACC1, BACH1, BACH2, BANP, BAP1, BARX1, BATF, BATF3, BCL11A, BCL11B, BCL3, BCL6, BCL9, BCLAF1, BCOR, BHLHE40, BICRA, BMAL1, BMI1, BPTF, BRCA1, BRCA2, BRD1, BRD2, BRD3, BRD4, BRD7, BRD9, BRF1, BRF2, BRPF3, CARM1, CASP8AP2, CASZ1, CBFA2T2, CBFA2T3, CBFB, CBX2, CBX3, CBX4, CBX5, CBX6, CBX7, CBX8, CCAR2, CCND2, CCNT2, CD74, CDC73, CDK12, CDK2, CDK6, CDK7, CDK8, CDK9, CDKN1B, CDX2, CEBPA, CEBPB, CEBPD, CEBPZ, CHAF1A, CHD1, CHD2, CHD3, CHD4, CHD7, CHD8, CIC, CIITA, CLOCK, CNOT3, COBLL1, CPSF3, CREB1, CREB5, CREBBP, CRTC2, CSNK2A1, CSTF3, CTBP1, CTBP2, CTCF, CTCFL, CTNNB1, CTR9, CUL4A, CUX1, CXXC1, DAXX, DCP1A, DCP2, DDIT3, DDX21, DDX5, DMC1, DNA2, DNMT3A, DNMT3B, DPF2, DR1, DTL, DUX4, DYRK1A, E2F1, E2F3, E2F4, E2F6, E2F7, E2F8, EBF1, EBF3, EED, EGFR, EGR1, EHF, EHMT2, ELF1, ELF2, ELF3, ELK1, ELK3, ELK4, ELL, ELL2, EN1, EOMES, EP300, EP400, EPAS1, EPCAM, EPOP, ERCC2, ERCC3, ERCC6, ERCC8, ERF, ERG, ESR1, ESR2, ESRRA, ETS1, ETS2, ETV1, ETV2, ETV4, ETV5, ETV6, EWSR1, EZH1, EZH2, FGFR1, FIP1L1, FLI1, FOS, FOSL1, FOSL2, FOXA1, FOXA2, FOXF1, FOXH1, FOXJ3, FOXK1, FOXM1, FOXN3, FOXO1, FOXP1, FOXP2, FOXP3, FUS, FXR2, GABPA, GATA1, GATA2, GATA3, GATA4, GATA6, GATAD1, GATAD2A, GATAD2B, GFI1, GFI1B, GLI2, GMEB2, GPS2, GREB1, GRHL1, GRHL2, GRHL3, GTF2B, GTF2F1, GTF2I, GTF3C2, GTF3C5, HAND1, HAND2, HAP1, HAT1, HCFC1, HDAC1, HDAC2, HDAC3, HDAC4, HDAC6, HDAC8, HDAC9, HEMK2, HEXIM1, HEY1, HEYL, HIC1, HIF1A, HINFP, HIRA, HMGB1, HMGB2, HMGN3, HMGXB3, HNF1A, HNF1B, HNF4A, HNF4G, HNRNPC, HNRNPH1, HNRNPK, HNRNPL, HNRNPLL, HNRNPUL1, HOXA13, HOXA4, HOXA6, HOXB13, HOXB7, HOXB8, HOXC11, HOXC5, HOXC8, HOXC9, HSF1, ICE1, ICE2, IKZF1, IKZF3, ILF3, ING2, ING5, INO80, INSR, INTS11, INTS12, INTS13, INTS3, IRF1, IRF2, IRF2BP2, IRF3, IRF4, IRF8, ISL1, JARID2, JAZF1, JDP2, JMJD1C, JMJD6, JUN, JUNB, JUND, KAT2A, KAT2B, KAT5, KAT7, KAT8, KDM1A, KDM2A, KDM2B, KDM3A, KDM3B, KDM4A, KDM4C, KDM5A, KDM5B, KDM5C, KDM5D, KDM6A, KDM6B, KLF1, KLF10, KLF11, KLF4, KLF5, KLF6, KMT2A, KMT2B, KMT2C, KMT2D, L3MBTL2, LARP7, LDB1, LEF1, LEO1, LHX2, LIG4, LIN9, LMNA, LMNB1, LMO1, LMO2, LMTK3, LYL1, MAF, MAFF, MAFG, MAFK, MAML3, MAP1LC3B, MAP2K1, MAPK1, MAPK14, MAX, MAZ, MBD2, MBD3, MBD4, MCM2, MDM2, MECOM, MECP2, MED1, MED12, MED16, MED25, MED26, MEF2A, MEF2B, MEF2C, MEF2D, MEIS1, MEN1, MEPCE, METTL14, METTL3, MGA, MITF, MLLT1, MLLT3, MLXIP, MORC2, MTA1, MTA2, MTA3, MTF2, MTHFD1, MTOR, MXD3, MXI1, MYB, MYBL2, MYC, MYCN, MYF5, MYH11, MYOCD, MYOD1, MYOG, NAB2, NANOG, NCAPH2, NCBP1, NCOA1, NCOA2, NCOA3, NCOA4, NCOR1, NCOR2, NEDD4, NELFA, NELFCD, NELFE, NETO2, NEUROD1, NFATC1, NFATC2, NFE2, NFE2L2, NFIC, NFKB1, NFKB2, NFYA, NFYB, NFYC, NIPBL, NKX2-1, NKX2-5, NKX3-1, NLRP2, NME2, NONO, NOS2, NOTCH1, NPAS2, NPAT, NR1H2, NR1H3, NR2C2, NR2F1, NR2F2, NR3C1, NR4A1, NR5A1, NR5A2, NRF1, NRIP1, NSD2, NUP153, NUP98, OGA, OGT, OLIG2, ONECUT2, ORC1, ORC2, OTX2, OVOL2, PAF1, PALB2, PARP1, PAX5, PAX6, PAX7, PAX8, PAXIP1, PBX1, PBX3, PBX4, PCBP1, PCBP2, PCF11, PCGF1, PCGF2, PDX1, PGBD5, PGR, PHC1, PHF2, PHF6, PHF8, PHIP, PHOX2B, PIAS1, PIAS4, PITX1, PITX3, PLAG1, PML, POU2AF1, POU2F1, POU2F2, POU2F3, POU3F2, POU5F1, PPARG, PPARGC1A, PPP1R10, PRAME, PRDM1, PRDM10, PRDM11, PRDM14, PRKCQ, PRKDC, PRMT1, PRMT5, PROX1, PRPF4, PSIP1, PSMB5, PSMD1, PTBP1, PTEN, PYGO2, RAD21, RAG1, RAG2, RARA, RB1, RBBP4, RBBP5, RBBP7, RBFOX2, RBL1, RBL2, RBM22, RBM25, RBM39, RBP1, RBPJ, RCOR1, REL, RELA, RELB, REST, RFX5, RING1, RNF2, RORC, RREB1, RUNX1, RUNX1T1, RUNX2, RUNX3, RUVBL1, RXRA, RYBP, SAFB, SAFB2, SAG, SALL4, SAP30, SATB1, SCML2, SETD1A, SETDB1, SETX, SFMBT1, SFPQ, SGF29, SIN3A, SIRT1, SIRT6, SIX1, SIX2, SIX4, SIX5, SKI, SKP2, SMAD1, SMAD2, SMAD3, SMAD4, SMARCA2, SMARCA4, SMARCA5, SMARCB1, SMARCC1, SMARCC2, SMC1A, SMC3, SNAI2, SNAPC1, SNAPC2, SNAPC4, SNAPC5, SNRNP70, SOD1, SOX10, SOX11, SOX17, SOX2, SOX3, SOX8, SOX9, SP1, SP2, SP4, SPDEF, SPI1, SREBF1, SREBF2, SRF, SRSF1, SRSF3, SRSF4, SRSF7, SS18, SSRP1, STAG1, STAG2, STAT1, STAT2, STAT3, STAT4, STAT5A, STAT5B, SUMO1, SUMO2, SUPT20H, SUPT5H, SUPT6H, SUZ12, TAF1, TAF15, TAF2, TAF3, TAF7, TAL1, TARDBP, TASOR, TBL1XR1, TBL1Y, TBP, TBX2, TBX21, TBX5, TBXT, TCEA2, TCF12, TCF21, TCF25, TCF3, TCF4, TCF7, TCF7L1, TCF7L2, TDRD3, TEAD1, TEAD4, TERF1, TET1, TET2, TET3, TFAP2A, TFAP2C, TFAP4, TFDP1, TFEB, THAP1, THAP11, THRA, TLE3, TOP1, TOP2A, TOP2B, TP53, TP53BP1, TP63, TP73, TRIM24, TRIM25, TRIM28, TRPS1, TRRAP, TTF2, TUT4, TWIST1, U2AF1, U2AF2, UBE2I, UBE3A, UBP1, UBTF, USF1, USF2, USP22, USP7, VDR, VEZF1, WDHD1, WDR5, WRN, WRNIP1, WWTR1, XBP1, XPO1, XRCC4, XRCC5, XRN2, YAP1, YEATS4, YY1, YY2, ZBTB10, ZBTB16, ZBTB17, ZBTB21, ZBTB33, ZBTB48, ZBTB7A, ZC3H11A, ZC3H4, ZC3H8, ZEB1, ZFHX4, ZFP64, ZFX, ZHX2, ZHX3, ZIC2, ZIC5, ZKSCAN1, ZMIZ1, ZMYM2, ZMYM3, ZMYND11, ZMYND8, ZNF12, ZNF143, ZNF207, ZNF217, ZNF219, ZNF263, ZNF266, ZNF274, ZNF280D, ZNF281, ZNF331, ZNF334, ZNF335, ZNF341, ZNF366, ZNF384, ZNF395, ZNF544, ZNF711, ZNF750, ZNF76, ZNF768, ZNF83, ZNF84, ZNF92, ZSCAN29, ZSCAN5B, ZZZ3
